Paper: PMC12604222
Gene lists read by software from the paper's tables and supplementary files (Rummagene). Names were converted to human gene symbols, whatever the organism studied; row order is not kept.

Column: 12967_2025_Article_7340.nxml-Table_1-Downstream
Genes (7): CCL2, CCL3, MFGE8, PDHA1, PFKFB2, PGK1, RAMP1
